Gene lists read by software from the paper's tables and supplementary files (Rummagene). Names were converted to human gene symbols, whatever the organism studied; row order is not kept.

Genes (9): C4A, PLAC8, C7, C5, C3, SUPT20H, C9, C12orf57, C6
Column: 41467_2019_13432_MOESM4_ESM.xlsx-Supp_Fig_7-Unnamed_1

Genes (10): C9, SUPT20H, C7, C6, C12orf57, PLAC8, C3, BBS9, C5, C4A
Column: 41467_2019_13432_MOESM4_ESM.xlsx-Supp_Fig_7-Unnamed_7

Paper: PMC6901538
